Paper: PMC9187575
Gene lists read by software from the paper's tables and supplementary files (Rummagene). Names were converted to human gene symbols, whatever the organism studied; row order is not kept.

Column: 10654_2021_805_MOESM1_ESM.xlsx-Table_S3-Unnamed_3
Caption: Supplementary file1 (XLSX 1154 kb)
Genes (2343): FAM110C, NCAN, TCF7L1, ABCB4, COL16A1, ARF5, KRTAP10-2, STK32B, STAG3, CYP2W1, PRSS16, ITGB7, GPR155, EMP2, P2RX6, C11orf91, FBXL5, TAF13, PTGR2, BOK, GNA11, RSPH14, MRPS6, MTFR1, ARRB2, DBNDD1, MRPS27, MARK2, GRM5, KDM3A, FLNC, GPX1, ZNF800, ANXA4, OBSCN, AMN, MUC4, KLF1, UBE4A, UBE2N, RNF208, PIGZ, SACK1C, FOXH1, RIMS1, UBE2E3, CYP46A1, HOXC10, ADCY8, ACBD4, N4BP1, SOX7, AHNAK2, PHYHIPL, TMEM171, SLC16A12, ELOVL4, ZNF281, DPP6, MYCL, RCOR2, CCDC85C, POU3F1, SETDB1, MSC, LYNX1, NBEAL1, TTC9B, SLC30A2, SLC25A10, PGGHG, PYCR2, GET3, BPIFB1, SLC25A18, DDB2, MACF1, AURKC, FOXK1, FMN2, FGFRL1, ATP4A, UBTF, CDH22, CNTN1, ABCG4, DELE1, CR1L, PCSK2, SYCP1, PDE2A, ILK, ANKDD1A, KLRG2, BEGAIN, EPB41L1, NAXE, EFCAB13, SPMIP8, PPFIA3, SSC5D, ZC2HC1C, SEC61A1, CNBD1, ASPNAT, KCNAB3, TSPEAR, ANKRD13B, MAPK11, DNAAF3, ALX4, CNTNAP1, EVC2, TFR2, FGFR1OP2, MAN1C1, R3HCC1L, MRFAP1, CNR2, SLC12A8, DEXI, AK8, MEIS2, XYLT2, RNPEPL1, CCBE1, FOXN4, CYP26C1, ANAPC4, LIAT1, LRRK1, SUMF1, DEFB136, SRCIN1, DEFB127, TSPAN31, COX4I2, PDE9A, IKZF5, HSF4, CRABP2, CCDC17, HOXC4, S100A12, C17orf75, AGPAT2, HSPA8, LDLRAP1, RCN3, CLDN9, BEST2, BIK, HLA-DQB1, LMO3, SPON1, DMAP1, PJA2, BHLHA9, BBX, SLC18A2, NHLH2, PCLO, ZNF280D, COG5, RTKN, POU3F2, CPNE7, CD72, CX3CL1, BTBD9, PTPRN2, UNC13A, EXT1, PLCXD3, CELF3, NETO1, TEX14, GPRIN2, PRKG2, SCAF11, EPHB2, PPP2CB, C1orf21, RNF182, ZFTA, FAM162B, TRAIP, CXCL16, MAN2B1, UBIAD1, DZIP1L, CLU, CD300LG, PRRG2, USP29, SLC6A7, CYP1B1, HMGA1, LAD1, PRPH, AIFM3, CDC42BPA, UGT2B15, FIGLA, FYB2, SLC9B1, GFRA2, RSPH10B, ZNF710, JHY, RNASEH2C, FAM181B, LAT, ACAN, HLA-C, C3orf70, RPRML, CGNL1, KAT6B, PTP4A2, SIM1, SLC5A2, MAP4K1, ATG4C, C17orf100, TSFM, UPF2, ZBTB20, SLC35C1, HOXC11, FBXO44, RBM24, KCND3, GRID2IP, FZD9, NT5C1A, SGSM1, PITPNM3, RPS29, TMEM231, ZNF575, TOP2B, ACSM1, PLAAT5, DPP9, H4C1, CPLX3, HNRNPA3, METAP2, RALGPS1, DPH7, SIGLEC15, APAF1, OTULINL, POM121, CHST5, TEX2, CDC42EP4, VWA3B, SRSF6, TMEM132C, SNRPC, ANKRD44, PNLIPRP1, FASTK, LPCAT1, PABPN1, RBM20, PTPN21, RLF, NAT8, KIF19, FOXA3, IGFBP3, DOCK3, FRG2C, ACVRL1, PLAC8L1, ZNF763, ADGRG7, TMEM222, P4HA2, AGMO, CCP110, STMN1, BMPR1B, CHST2, NCAM2, EMILIN1, PAFAH2, KREMEN1, UTF1, ZNF90, KIAA0319L, LIX1L, PPP1R18, PNPLA1, COQ8A, OTOP3, ZNF595, IGSF8, CTTNBP2NL, HECW1, NEFL, LDB3, CREB3L1, LMNB2, SPEG, GDF5, JADE1, HS6ST3, LGR6, TLE1, LRP4, COX6B2, DDAH1, PRKCG, RXFP3, CDC16, MAPK8IP1, CUX2, PRKCI, GLRA1, ABHD10, OTP, DES, PPFIA1, DPEP1, CHTF8, APOC1, GLI4, CAMTA1, KCNS1, RFPL2, TRARG1, GFRA1, PGF, ELFN2, RUNDC3B, FBXO25, TSNARE1, SDAD1, LDHB, SAR1A, SLC13A5, SUN1, ALPI, CRISP2, IMPG1, SLC6A18, CDH23, SEMA5A, ZNF311, DSE, TMEM254, LARGE2, ZNF518B, HDHD5, SPTBN5, CHMP6, IL17REL, KCP, KLHL18, TIMP4, SUPT3H, XKR3, F7, SEC61G, HAPLN4, ATG5, GRN, MZF1, FBXL16, KCNK1, GPR88, KCNJ5, NACAD, KLHL6, IGFBP1, CYP2E1, SMAD6, HOXA3, TMEM184B, THUMPD2, TRIM14, COPZ2, ADRA1D, SLC25A42, OSCAR, KASH5, CFAP73, GABBR2, NCK2, TGOLN2, COL9A3, SHANK3, CAMK2B, LRP8, IDUA, SHCBP1L, HTR7, TRIM2, LSR, ASB18, JOSD1, CYP1A1, ADCY9, KIF4B, FERMT2, CCNYL1, EYA2, S1PR5, HLCS, SYT5, TRIM36, ATP8B3, SCRT1, CEP128, GPN1, VDAC1, IL11, LHFPL2, STAC2, ARHGEF28, EXOSC2, TM4SF5, RPF2, PNPT1, DPPA3, CACNA2D3, HES3, SHLD2, MKX, FN3KRP, SLC9A2, RIMS3, FANK1, SMARCD2, SCUBE3, TRHDE, NSD1, TBC1D12, CLMB, PCDHGA4, GPX6, NXPH4, IRX6, KIAA1614, CRH, SLC6A2, HORMAD2, STX18, FBXO24, F10, PPP2R2B, NAV1, ABCD3, LONP2, KCNG1, PIK3C2G, VGLL3, GJD3, SARM1, TCF7, NCCRP1, GTF2H1, BORCS7, PRMT8, WDR48, ITPR2, SELENOM, MAPT, INCA1, TRIM41, EIF3J, ARID3C, SOBP, RIPPLY3, NAF1, LAMB2, DUSP26, CLDN23, TRPC4AP, PGBD5, NTN4, LHX8, TRIM33, SGMS2, LRRC56, EIF4E1B, SLC18A1, TYRO3, RBM42, BAZ2B, UCMA, ZC3H10, CLCNKB, PAQR5, GPR25, SLC25A24, ADRB1, NLRP6, EPHX1, PTGDR, ETS2, ANKRD50, PTPRS, RPP21, CLYBL, MCF2L, PSD2, RAB3B, DCBLD1, EGR2, RPL31, PTPRD, MPV17L, BAGE4, SCUBE2, TRIM67, CIB4, TP73, WASF2, RGS22, HPN, LRRC23, GAS2, DLEU7, NR1H4, LPIN3, RADIL, TNK1, PELI2, CMPK2, NOL3, IGDCC4, PKD1L2, AGAP3, FAM110D, FAM110A, STAU2, TH, VAX2, PLAT, CYP51A1, RNF207, RFC3, LRIT1, SREK1, SPACA9, PABPC4L, ESCO2, TMED1, GPC5, PLIN2, PHLDA2, UNC5CL, GAREM1, ZDHHC1, TUBGCP6, RAD18, NDEL1, CCN1, MARK4, ATOH8, DUSP4, DRC1, HSP90AA1, PRKAA2, ALG11, MYO1G, SYT2, EMX1, MGST2, ZNF264, TBC1D15, SCRT2, F12, TMEM61, PSD, CRTC1, PRSS23, SDF4, LYPD6B, FBXO33, PACSIN1, RWDD2B, FXN, SYNE4, YWHAQ, TMEM145, QSOX1, TOX, PPP1R3B, TYW2, CFAP221, ADAMTS6, ALOXE3, CNTN4, ZFTRAF1, SLC35F3, NOD1, HOXA10, HSPB2, MESP1, UPF1, ARHGEF15, NODAL, MTX1, MKRN2, RABGAP1L, TPCN1, SIX5, CACNA1G, POLA2, GRM8, RAB7A, CDC50B, DMKN, SP6, BTG3, MFNG, TTPA, TSPAN2, CAVIN3, ABCA7, SP1, CGREF1, TERF1, CNGB1, BBS5, GABBR1, CPLANE1, CERS4, REX1BD, PPM1L, CKAP5, VPS52, TRADD, ARHGEF11, DNAJA1, EVA1C, CD160, PRDM6, PGCKA1, RFX2, LTBP4, COLEC12, ABCA3, ZIK1, CFAP263, AEBP2, SEZ6, CTNNA2, KIF5A, DNAH14, LOXHD1, NOSIP, DOC2A, CRIP2, CYS1, WNT5A, UQCRC1, PAX3, MRPS24, MTRR, PRSS33, CRAMP1, GSDME, ACTN4, PRMT2, GRB7, ZNF365, ZCCHC7, GLS2, PSMD5, NPAS3, FERMT1, B3GNT6, FBLN7, AMER2, COL25A1, ZNF511, MT1M, ZBTB38, SIRT6, DDX43, TMEM151B, KDM5B, MYBPC2, MAST3, PRDM14, THBS4, LRFN1, SBK2, PRR18, RNF220, GJB6, VIPR2, LRRN4CL, CSGALNACT2, SOX1, BEAN1, TMEM190, PTCHD3, CACNA2D1, TSLP, ST8SIA2, ARFGEF3, AGAP1, CES1, AHDC1, NLRP14, ECE2, TFCP2L1, DMRTB1, ADIRF, APCDD1, CAPZA2, PTPRH, STK24, RAB3D, TRIM74, CAVIN2, NKD1, SNED1, MMP14, CREB5, CSMD1, CRIPTO, TRIB1, HSPA2, PRODH2, ATOH7, RBBP8NL, SCAMP5, YARS2, PCDH9, TMEM200B, FANCD2OS, SLC8A1, PIP5KL1, KLHL40, SFTPC, SLC35D3, SYT13, CCNP, GRM4, SCG5, CREBBP, REEP6, BCAN, FAM163A, ZFAND4, MOS, SYTL2, ADK, NPDC1, KIF3C, MTOR, NTRK1, RNASEH1, SLC4A11, NLGN2, SYT10, C1QL4, LHX6, USH1G, GPR68, SPMIP5, GTF3A, FGF12, CRYAB, RAB12, EPS8L1, PSRC1, EFNA3, SBF2, KLHL35, ALKBH1, ZGRF1, SGPP2, AHNAK, CYP2U1, NTN5, DYDC2, ZNF624, COL23A1, C10orf67, SOST, UQCRB, FRMD4A, KLC3, LRAT, GASK1B, PITPNM2, NOL11, BFSP2, GAS2L2, CCDC13, VWA1, ITGA2B, CRISPLD2, PTH2R, TFAP4, CCDC85A, GFPT2, MRPL42, PPP1R21, ZMYM4, TMEM128, USP35, PRRT4, VWF, DGCR2, OTX1, PPP1R13B, CBX5, ANO1, VWA5B1, PTPRF, GARIN1A, CAPN2, PLEKHA7, KCNK3, CEP44, USP12, MLXIPL, BBS10, CLK4, IL13, BAHCC1, MGAT4C, ARPP21, ASIC1, FH, PKP4, ANKRD30BL, RHOA, CHRD, POLE2, ETFB, MESP2, LMX1B, SNTG2, BZW2, NRG2, POLDIP3, FAAP20, SEPHS1, DPYS, SMIM43, DZIP1, TEKT4, TOR2A, MAL, SLC2A13, SALL2, PRR23B, LBX2, MTCL1, BANP, TMIE, DUOXA1, MRGPRF, SULF1, ESYT3, AHRR, SYNDIG1, MAD2L2, GFAP, ACVR1C, DAB2IP, TAF1C, MATN4, IP6K3, FAM169A, FAM25A, PARP8, WDR59, ICAM5, HECTD4, RNASE9, FSCN1, CCDC134, JMY, ZNF839, SNPH, DMRT2, TFDP1, PPT2, CTTN, FOXL1, NXNL1, HNRNPA1L2, GFRA4, PSMA6, SLC12A4, BSND, OR1J4, TBC1D5, SLC30A7, RAB37, AMIGO3, ERC1, COMMD1, BNIP3, ARHGEF2, CDH16, LGI2, USP22, PDLIM4, ELMO1, ZFYVE28, SNCG, CLEC11A, ANKRD9, MON1A, RNF39, CYP11A1, EPB42, H2AJ, COL13A1, SLC15A4, WFDC5, AADAT, PLBD1, TAFA1, DAZL, ATP6V1B1, HSPA12A, SPMAP1, CLIC3, HCN2, PAQR9, NEUROD4, RAB8A, SLC22A8, FRMD8, MARS2, ZNF318, GRB10, CLPTM1, SLC6A11, COL20A1, KICS2, ZNF77, ADGRL3, UCHL3, PAX7, TRIP10, LMNTD2, ERF, ZNF2, GATA4, RELB, YEATS4, GTF2A1L, CADM1, PYCR1, CUZD1, FLII, CYP7B1, OLFML2B, PAIP2B, BRD10, EEF1A2, MARCHF1, TCERG1L, CATSPERT, TAF8, UBE3D, ZNF232, TET1, C5orf52, AMDHD2, GALNT8, PZP, P2RX5, LRRC8E, TEX26, PPP1R3G, MED12L, CCDC14, WNT5B, RUSC1, FEM1B, SLC51A, USF3, SETD2, GMCL1, ELFN1, DACT3, EPOP, SLC24A4, TAFA5, DNALI1, GPRC5C, DQX1, FRG1, MT1A, CSTPP1, ALOX15B, KCNQ4, MCOLN1, ITGA3, ZBTB44, DTX3, FANCG, PCDHGB1, NR5A1, ZNF135, MT1H, BMP7, BAIAP2L2, EXD3, GARIN5B, TNNT1, GALP, MVB12B, A1BG, FBLIM1, BCAM, ECEL1, RND2, C3orf62, CACNA1H, RLIG1, FAM171A2, HR, RIMBP3, COL24A1, ELOVL7, ADO, ANGPTL5, TENM4, FOXD2, COL9A1, ZNF607, CARD10, NTM, C12orf42, CRHR1, OVOL1, ENTREP2, LHX1, C15orf61, CTIF, TMEM97, SLC6A4, RPS3A, RASGEF1C, GALR1, OTOP1, SOX10, SCN1B, KRIT1, RPL35, SLC26A7, RTN4RL2, DNM2, VPS28, MAPK15, VENTX, OSCP1, CNOT6, HLA-DQB2, LAMP5, POMC, TACR1, ETF1, HLA-G, TMEM108, GCK, SNRPF, AS3MT, OSBPL9, PAFAH1B2, NDUFA13, SHISA4, VTCN1, PPARG, KIF17, INSC, ANK1, FGGY, CACNA1I, TMEM50B, DMGDH, COX16, RUFY1, FBXO17, REM1, PCDHA2, KLK2, SPTBN4, MYL9, RBM46, PXT1, NCS1, INTS6, C1orf115, SF3B5, ZNF287, SMIM11, CDKN2C, GMEB2, GIPC2, CTNND2, ALKAL1, PER3, PHETA2, GPD1, RAB23, LGI1, PRR14, ZDHHC5, LILRB1, DHRS3, HIF3A, MYOCD, RAB20, PSMA8, VAT1L, SCARA3, ASTN1, SMTNL2, RASGEF1A, CPT1A, ANGPTL6, SLC45A1, WT1, STIP1, NTSR1, TAMALIN, UBLCP1, MAPRE3, P2RY6, NCKAP5, RCBTB1, LRRN4, C10orf90, CD96, DNM1, MEIS3, ISOC2, CDH15, TIMM8B, CEP112, CFB, JPH4, PTGER1, DNAJC12, B4GALNT1, MAT2B, TNXB, CDX1, PAK6, PFKFB3, SLC22A3, BMP4, QPRT, MST1, KRCC1, TMEM209, RAET1L, APOA5, CRYL1, DEK, SOWAHA, RP1, C2CD4A, CCDC121, NR5A2, NRXN2, MTHFSD, CYGB, PRTG, SMARCC2, ZC3H4, ZNF697, CTSZ, IRS2, LAG3, ADCYAP1, SLC25A51, FOXP2, BTNL9, SPAG5, PRKAB2, FOXL2NB, PTMS, PABPC1, TMEM200C, MAGOH, RAP1GAP, TMEM67, BCL2L10, MUC12, HIGD1A, SAMTOR, BRME1, GALNT13, SHANK1, SCRN2, RCAN3, CKM, CPLX1, NEGR1, EIF2AK4, FOXN3, KIRREL3, MEGF11, STEAP2, GABPA, TRIM55, ADGRD2, DLX4, BRCA2, FAM89A, CEP170B, HK2, TACSTD2, RIOK3, WWTR1, COL28A1, GPR157, FOXD4, APOLD1, CRTAC1, C1QTNF8, KLF9, BHMT2, PEX10, KCNT1, DAAM2, SLC38A10, DOK7, LHX3, ACSBG2, MCC, KATNBL1, KAT7, NGEF, LIPT1, PKLR, TXNDC11, CNNM1, WDR86, CNMD, PPEF2, CHRNB1, TMCC2, TP53I13, HNRNPF, TTBK1, TULP1, PILRB, CHADL, PDE12, PIEZO2, RPLP1, EFS, RSPO4, C1QL1, RWDD3, PCDHA1, SYN3, DPM2, GABARAPL1, HSPB1, LRIF1, SLC9A5, CASTOR2, GALNTL6, PARD6B, RAB6B, SOD3, FAM228A, PLIN1, ANKRD30B, SAXO1, AFMID, STK10, ABHD6, CNKSR1, WNT7B, ADD1, SEMA3A, RASGRF2, PRSS36, MEIOC, C19orf44, RHOB, TXNRD1, CCDC190, RAET1G, FBXO47, CSPG5, NFIX, VPS37C, LRRC2, INHBB, AMN1, PLTP, SLC6A6, BCAR1, ACTN3, NPY1R, FBRSL1, MOGAT3, LRRC41, DGKI, SIAH3, PAX5, XPNPEP1, TM4SF1, ETV4, GBP4, BIRC7, PPP1R13L, DND1, WNT10B, NAB1, THSD7B, LOXL2, NKAPL, CPE, TEAD3, PPP1R1B, NKX3-1, KCTD12, PATZ1, TMEM131, TEAD4, GSTO2, SYT7, SLFN13, SPICE1, PDE6B, ZMYM5, MME, VWA7, PTGR1, GJC1, ERVFRD-1, EIF4E, GAL3ST1, CBX1, POU2AF3, FIGNL1, THRA, BRCA1, COLGALT2, LRMDA, DACH1, SYNE2, COBL, EZH2, CRX, AIRE, RAB40C, TSKS, TSSK6, ASCL4, DPYSL3, PPHLN1, RAPGEFL1, LTK, PCMT1, APOB, MB, MT1E, NCAPH, ZNF830, NTNG2, LIMS2, RBFOX2, COL11A2, KCNH3, NTN1, HHIPL1, ESRP2, MAP2K2, NLRP2, VKORC1, CADPS, CFAP77, CYLD, MAGI2, L3MBTL4, CTCFL, FLOT1, MGAT3, DNAJC10, CD36, KCNQ2, CIDEA, KCNK4, TMEM243, KRT18, FOXD4L1, TCHH, ADD3, RRAD, SCAND3, SECTM1, YOD1, IL22RA1, MPDU1, UNC80, MTMR12, PAOX, USP2, CTF1, MLNR, CIITA, UBE2Q2, PNMA8B, PEBP4, GRM7, NAT16, ADAM33, ALDH3A1, KCNC1, TRIM7, SIM2, MT1G, RCC2, PDE8A, RBFOX3, ARHGAP19, ITPKB, TNNI3, PLEC, XRCC6, C3, FUT2, USP43, TUBB, ADRA2B, FOXF2, LYSMD4, TRIM9, FHAD1, CIMIP5, SAMD3, HCRT, PBX4, FTL, MIER1, NKX6-3, MEX3A, PLLP, RANBP2, SELENOK, RPL36, PPIF, COL2A1, UBD, DPF3, ERN2, MRPL58, COX7A2, LRP1B, EVI5L, RPL37, RPS6KA2, DCPS, GP1BB, NKX6-1, GPRC5A, NEK9, IL36R, BRK1, COL18A1, COX5B, TMEM151A, SYN2, GLIS1, POLRMT, PPL, NKX2-3, SRRM4, P2RY12, OXCT1, DEAF1, FGFR3, CDC42EP1, POU4F3, TFAP2A, LIFR, TMEM132E, ULK2, C2, GLRX5, MACROD1, TMEM37, WIPF3, ITPK1, KCNH2, FAM184B, TTYH1, HIVEP3, ZC3H12D, KCNK10, LARGE1, TSBP1, HAX1, S100A10, NCKAP1, TBC1D14, SHROOM1, ASXL2, PLOD2, DTNB, KCNAB2, DSC3, SLIT1, PLPPR2, PODXL2, HBA2, KLHL14, SMARCD3, WHAMM, RARG, C2orf81, MFN2, MANEAL, SOCS6, JPH2, MTMR9, ATG9B, AJM1, TLE6, SRRM3, CLEC3B, BIRC2, RASD2, ZDHHC12, SYT15, ASIC3, ZNF570, IMMP2L, CLMN, RAN, MYO7A, ANGPTL2, CCNO, MAL2, TCP11, PIAS2, VPS54, ALK, RXRG, ZNF536, SPACA1, FIBCD1, TDRD12, THAP12, FAM241B, PKNOX2, SHISA3, UBE2E2, GUCA1A, ZNF837, GAL, CCDC169, ZDHHC2, CASZ1, ACOT4, TLX2, CMTR1, NFATC1, MSH4, TEC, ADAMTSL5, DCHS2, BLCAP, CACNA1S, N4BP3, RAB33B, STXBP4, RPL27A, NRIP3, SUSD6, ITGB4, CCDC8, LPAR5, ZBTB4, ADAMTS2, CACYBP, XXYLT1, ANKMY1, CELF4, SH2D4B, EPAS1, KALRN, UGT1A10, MACROH2A2, OR10J5, OSER1, EXOC7, SMCO4, GML, GAB4, CACNG8, PURA, SYNPO, PLXNA4, GPR27, SDHD, SLC16A10, OPLAH, TMEM263, GRK1, CDK17, TTYH3, TFAP2E, CST6, TBX1, DST, ATP8A2, PLIN5, LMO2, ENTPD2, CWF19L2, RRM2, FBXL22, C12orf56, DUOX1, ALMS1, CFDP1, HSD17B4, CROCC, ANKK1, SLC25A23, TM6SF2, NES, ATXN10, FAM217A, RPS6KC1, MICOS10, UVSSA, RBPMS2, CYP4F12, MORF4L1, EIF4E3, GAPDHS, RNF175, MYBBP1A, SCN4A, MMP17, CTRC, ACTN2, TINAGL1, CCDC177, HS3ST1, ST8SIA1, APEH, ARL4A, PLAGL1, ABI2, GBE1, IGFBP2, PPCS, CCK, ZFP82, ADGRB2, ARSB, NPM2, LIMD1, FOXR1, IL22, GALR3, RIPK4, PRR23C, PRRC2C, CCR10, TAFA3, FGF18, ACLY, SLC10A4, SALL1, BRSK1, NUP153, PHF5A, SERPINI1, STRN4, ASIC4, LSAMP, GDF10, MYT1L, MAP3K12, GSTA5, KRT81, LMBR1L, DMTN, NXN, SNX31, MTCL3, OPRD1, NDUFAF1, GDF6, TRPC3, SLC39A12, COX7C, RBPMS, ZPBP2, CNTN6, SLC2A5, ATG4B, SAXO5, ERRFI1, MARCKSL1, KREMEN2, DLGAP2, CCDC149, HFE, CDH8, NWD2, PPP1R12B, ZNF396, VAX1, KDELR3, DNAJC21, VSIG8, SLC71A2, PI4K2B, ESPN, OR6S1, CYP2A7, ZNF48, LRRC71, CLDN7, GLTPD2, NFIC, IER5, PKDREJ, MTHFD1L, CRB3, SMPD3, BOLA1, CST2, CYP4F22, TCEA3, PCDH8, GRM6, MAPK4, ZSWIM5, SFXN5, MIER2, SLC39A14, CFAP46, EIF2B3, SULT2B1, FOXE3, DDR1, ASIC2, ALDH1A3, NGB, RBP4, SHC1, TTC14, PPIB, ZIC4, ZNF326, PTGDS, B3GAT2, TRIM44, ANP32D, MYL2, TRIM54, METTL1, TTLL10, GPANK1, CPEB1, SIRAL2, EEF1B2, RARA, PRICKLE1, THY1, CNTNAP2, TBX4, CRABP1, LRRC61, RTKN2, ZNF285, PRRT1, RANBP6, TMEM266, SAMD11, SLC24A2, MTMR7, CPNE5, HSPA12B, SLC20A2, MYL1, CACNA1C, BAG2, NRG1, CLMP, POLD2, TMC2, MAPRE2, CD9, DLX3, PAQR4, CHRAC1, CACNG6, PDE4D, MT2A, TRPC6, WIF1, HSPA4L, SDHAF1, CAMK2A, AXL, PTHLH, HHIP, IRF4, N4BP2L1, KLHDC8A, MMP21, GPX5, TUB, KCNJ12, SYBU, KLHL8, DPPA5, BTBD17, NPY, USP44, GFPT1, DLG2, SHISAL2B, LPO, CERS2, LAYN, HDAC11, PRDM4, SACK1F, ZNF497, PTPRQ, RHOT2, SLC7A4, PRDM2, IGFN1, DUOX2, ZNF331, TNIP2, SPRTN, MTLN, FAM131C, MPO, EXOC3L4, CA14, LGALS7B, POLR1E, FBXO2, EBF1, IER3, TMEM132D, POLR3B, GABRA5, PIWIL1, CIRBP, SOX30, DPY19L1, CHRND, LSM2, GRIK2, SCN4B, KLHL22, LDHC, MXRA8, SDC1, YBX2, VWA2, SLC9C1, SP7, RD3, CCNI2, OPCML, GEM, ROS1, GNG4, TRAM1, KLC1, RBMS3, GHR, LYPD4, DEFB125, CALY, CLDN5, FKBP6, BICDL2, DLL3, DROSHA, AGRN, PRELP, LRRN2, HPDL, HOXA13, KCNMA1, CRYAA, SHISAL2A, RFX8, CDYL, BTNL3, WFIKKN2, OLFM1, PLCH2, TMEM232, CCKBR, RAB40B, GAB1, SENP2, ATP1A2, KCNJ6, COL11A1, PCSK9, HYAL2, UPP1, BSX, PLXND1, MDFI, GDNF, NGFR, TF, COL4A2, FSTL1, PCNX4, GRB2, EPHX2, NPPC, SMIM24, RARB, MSI1, DGKZ, MYORG, GNA14, PILRA, CAV2, UHRF1, GAS2L3, NOTCH4, THBD, RSL1D1, CALCA, ETHE1, BCL11B, SEMA6C, ZMYM2, HILPDA, SHH, RFLNA, NFATC2IP, CCDC33, GAD2, MOB1B, GJA3, FKBP1B, CFD, FAM186A, TIPE3, RUNX1, PRR23A, MTERF1, SHISA6, AP1M2, LRRC47, TRIM15, PAX8, CNTFR, SHISA7, GRIP2, VRTN, SLC27A2, KRT86, MMP9, WNK4, PLEKHB1, CXCL12, CHRNB4, MCOLN3, FBXO15, PDE10A, TMEM116, STK17B, BMS1, ZNF142, ADRA2A, HOXB13, KCNJ9, SALL3, FBLN1, SCIN, PRXL2A, STK32C, CHMP1B, ITPKA, MGAT5B, SHANK2, RANBP9, DEFB128, BMP8B, C10orf53, EYA4, SOX14, LCK, CSMD3, CHRM2, NRL, ZAR1, SLC22A9, MAP3K9, CDH20, INHBE, SOX18, ESRRB, PYY, CIROZ, HSPA1L, CLEC4F, RAB11FIP4, ZNF827, LTN1, RIPOR1, C5orf24, GREB1L, GPT2, CDH1, SEMA6A, RBMXL1, PHAF1, ALX3, DNAJB5, NEBL, RAD21, LMX1A, CALCB, CTSL, GPR3, TRMT1L, PGLYRP2, RNF157, COCH, XPO7, NECTIN4, SPSB1, ATM, CDH3, GPR39, PDZD7, SNAPC2, TMEM176B, PLCD1, HNMT, SNX29, ACTN1, AP1B1, SKI, IMPDH1, MDH1B, MALL, MCMDC2, PON3, RAB2B, GRIN2D, GP6, MYF5, C1orf35, PRDM7, CH25H, DYNC1I1, TRPV1, SFN, OPN4, CAMKV, APBA1, EIF4A1, PFN3, CDC40, ARHGEF19, EXTL1, GABRB3, PPFIBP2, TRIM72, FGF17, ASPHD1, NR2E1, CRLF1, CFAP53, OTOF, RIIAD1, MYF6, MGARP, ADAMTS20, DDO, LEMD2, TVP23A, ADPRHL1, NUP214, ZEB1, ZNF605, CCDC152, CSNK2A1, RPL23, TUBB8, EIF3K, ARL4C, SRP72, ZNF718, MOCOS, ATP5MC2, UPK3A, KLF15, CD151, KCNN3, ARID1A, TEX12, CD8A, PLCD3, TNNI1, KRT12, KIF12, CHRM1, JARID2, ATAD3A, ZNF648, NOS3, SPDYA, SERTAD4, TRPS1, DNAAF5, RAD54B, ADAMTSL2, MRPS25, MAN2A1, PTPN20, PTGFRN, ALPP, ATRNL1, FGF22, WNT10A, FBXO27, KCNA3, MFSD1, DNAH11, SORCS2, GH2, IZUMO1, GDF2, RYR2, PAPLN, MAML2, SPAG4, BBS4, ARHGEF25, PANX2, TMEM229A, ZNF438, BMP2, HTRA2, NRXN1, ACTC1, LDHAL6A, PWWP2B, SLC4A3, LAMA4, PEX5, BHMT, SUMO3, FAIM2, NICN1, GUCY2D, PXDNL, DIO3, NPHS2, DUSP29, SDR42E1, GPR4, NTN3, LYPD1, DUSP5, SIK3, ZNF541, CDK18, PARD3B, TMEM278, FAM24B, NQO2, ATAD5, SYCE1, VWA8, RTL6, AGBL4, SLC17A7, RBAK, STXBP2, TTC22, PIWIL2, ALKBH3, NRAP, RFTN1, ELL3, H1-0, CCDC172, TM2D3, CACNA1A, GALNT9, IL17RA, BTBD19, LEFTY1, EPS8L2, NHLRC1, NBAS, NPHP4, TMTC2, TRIM73, CSPG4, WWC2, RHOD, CIMIP6, PAX2, PTP4A1, MEFV, ATP1A4, STX1B, GEMIN7, C15orf40, ASZ1, CFAP20DC, HPCAL4, CDO1, TMEM114, SLC60A1, RNF168, GPR37, TNFRSF13C, TRIM29, KRABD3, RASL11B, MFSD2B, ZNF552, ECSIT, MYL10, DESI1, C10orf88, FAM219A, ZNF580, PTGER3, CYP2A6, ANKRD39, VASH1, LAMA2, CLDN6, ADAMTS5, MAP3K6, PRDM9, TAS1R1, ITGAL, VPS37B, SLC11A1, ACTA1, GGN, ZNF721, RPRD2, EBF4, CARS2, DTNBP1, KIFC3, MMP11, GET1, UNC5D, SACK1H, EBF2, DSCAML1, ALOX15, TRPM2, LEFTY2, KRT77, ATP10A, ERBB3, NKPD1, RBPJL, TGFBRAP1, ZBTB42, NSMCE4A, SAXO4, HSPB3, MKRN1, TRPV3, C1orf53, DIP2C, ZDHHC17, ILDR1, EVI5, HSPB6, ALKBH5, ING4, NMUR1, MTMR11, GNAL, GPR137B, MYO1C, ASCL2, NUP58, SMIM19, TRIM22, XKR9, ARID1B, ZNF112, TOMM20, NSUN6, ATXN7L1, GRIK4, MRPS34, MIS18BP1, ANKRD11, LIMA1, RPRD1B, CATSPER4, PRSS22, GRIN1, RHEB, TRIM4, PLA2G1B, FLNB, HSBP1L1, SEMA3B, SEMA3F, CILP2, CSNK1D, AP2B1, PLA2G3, EDNRA, WNT3, MDM4, GPR78, B3GNT9, RNF112
